Paper: PMC6783366
Gene lists read by software from the paper's tables and supplementary files (Rummagene). Names were converted to human gene symbols, whatever the organism studied; row order is not kept.

Column: v1.xml-Table_III-Unnamed_0
Genes (47): AICDA, CCL5, CD226, CD274, CD40, CD80, CSF2RB, CXCL10, CXCL11, CXCL9, DNAJC7, FAS, GZMB, HLA-F, ICOS, IFI35, IFIT3, IFITM3, IFNG, IL10RA, IL15, IL15RA, IL27, IRF1, JAK2, KL, LTA, MAP2K1, MX1, NECTIN2, NLRC5, PARP14, PARP9, PLAAT4, PNPLA3, PSMB8, PSMB9, PSME1, PSME2, RFX5, SOCS2, STAT2, TAP1, TAP2, TNFSF10, UBD, USP53

Column: v1.xml-Table_IV-CD4_top_upstream_regulators
Genes (16): BTK, CD40, CD40LG, IFNG, IL10, IL1B, IL27, IRF6, STAT3, STAT6, TLR3, TLR4, TLR7, TLR9, TNF, TRIM24

Column: v1.xml-Table_IV-CD8_top_upstream_regulators
Genes (15): CREBBP, GATA2, IFNG, IL10RA, IL1RN, IL27, IL27RA, IL6, KIT, MAPK1, NLRC5, PARP1, SMARCA4, SOCS1, STAT5A
